Paper: PMC12092859
Source: Rummagene, which extracts columns of genes from supplementary tables. Genes are given as human symbols even where the study used another organism, and not in the table's order.

Column: 12672_2025_Article_2737.nxml-Table_1-Gene_name
Genes (7): NDUFA12, LHPP, ATP5F1C, CYC1, PPA2, UQCRC2, COX7A2L

Column: 12672_2025_Article_2737.nxml-Table_2-Gene_name
Genes (13): ACADVL, ECI2, ACADM, ALDH7A1, ALDH1B1, ALDH2, HADHB, EHHADH, ACADL, ACOX1, ACAT1, ALDH9A1, CPT2

Column: 12672_2025_Article_2737.nxml-Table_3-Gene_name
Genes (8): ACLY, IDH2, DLST, SDHB, IDH1, DLD, FH, SUCLG2

Column: 12672_2025_2737_MOESM2_ESM.xlsx-Site_quant_Normalized-Unnamed_4
Genes (1256): HBB, TIMM10, H2AC11, HSPB1, RUVBL2, SCRIB, RPS3, YWHAE, NAA10, CPT2, KRT10, MMAB, IARS2, SUPV3L1, ECI1, AUH, HK1, CISD1, STS, MRPL17, SUOX, CAPN1, NAXE, CTPS2, MTX1, ATP6V0A1, TMEM256, CLYBL, ADHFE1, CBR4, NIPSNAP3B, DMGDH, CD5L, TNXB, SLC25A3, IDH3A, PRKAA2, MT1X, ALDH9A1, MME, HSD11B2, CYB5R1, MECR, GLYAT, KYAT3, NLRX1, HOGA1, SERPINB1, MRPS25, GGT1, NPEPPS, MRPS2, GFM1, DEPTOR, VTN, CLTC, MRPL40, SFXN2, HUWE1, HDAC3, ZNF439, HPRT1, MRPS28, GATC, MCAT, NDUFB7, DTD1, PFKFB3, SFPQ, DUT, ABHD10, DIAPH3, MTHFD2, ASL, SARS2, ALDH6A1, FAM111B, TUFM, ANXA2, MRPS18C, UNK, MRPS7, S100A10, FGL2, PTPA, LAMA4, LAMB2, SLC25A5, SLC27A2, ACSS1, PDHA1, PTCD3, FASN, AMACR, SELENOO, TAMM41, HINT2, CD44, NDUFC2, ATP6V1G1, DLD, CD34, RPS13, GATM, COPA, FTL, TARS2, ACLY, PC, SPTB, SDHA, SHMT1, PDIA6, ALDH5A1, PSMD1, ACAD11, MCU, MDH1, FASTKD3, RPS27A, AADAT, ITIH2, SPTBN1, PGAM1, HSD17B4, CLPB, HNRNPC, SLC25A52, ANXA4, RPL18, LYPLAL1, WDR1, L2HGDH, NIF3L1, DTYMK, DNPEP, MRPL39, PGK1, NCKAP1, RPS10, SLC25A4, GNAS, CORO1A, ME2, ACADM, ZMYM2, PFKM, BBS9, NDUFB11, FH, COX17, HARS2, PURA, SLC25A24, TIMM44, FAHD2A, FMO1, ABCC6, EOLA2, LPP, OXNAD1, DDAH2, HADHA, HSPA5, B2M, CCN1, LACTB, KRT8, SEPTIN7, PSMA3, CA1, BHMT, ADH5, AMT, NDUFA2, PNPO, HSD17B11, KHK, CLIC4, ACTN1, ITGB1, MRPL47, MLYCD, TFAM, ACO1, ACTB, PTGES3, TTI2, PLEKHG5, HOXA11, NT5E, TPM4, ATL2, PRDX6, NUDT8, H2AC20, KRT19, RPS6KA3, MAN2A1, DHTKD1, ACSS3, MMAA, DST, H2BC12, CTSC, YWHAQ, AK1, TRMT61B, SERPINA1, MGST1, NDUFS1, PPIF, CISD2, CXCL14, NFS1, ACOT7, MTCH2, FAM185A, RPS2, LRP2, APOA1, OSGEPL1, TKT, GLRX, MYH9, TPI1, ATP5MJ, PHYH, RARS2, SERPINF1, RPS16, FERMT2, RPL11, VDAC3, CAPZA1, NAT8, TUBA1B, FLNA, TGFBI, MRPS18B, TOLLIP, SPTAN1, HMGB1, VCL, GPHN, AOC1, CLASP1, PIPOX, THEM4, GCAT, ITGA9, CDC42, HADH, CFH, MRPL12, ACOT13, MCTS1, ECH1, CRYAB, EARS2, ERO1A, GPD1L, UBE2N, CES2, TXNDC5, GCLC, TRIM22, CKMT2, ITGA6, PRKRA, PMPCA, TMEM109, ADH1B, MRPL19, SLC25A13, ATP5F1E, SYTL3, RPS9, ARMCX1, UQCRC1, FARS2, AKR7A2, PAICS, COX7A1, LRGUK, BDH1, CYCS, AKR7A3, LAMA5, SMIM24, AHNAK, ETFB, AFG1L, NME4, TMED10, HSPA4, AP1B1, ATP5MF, PEBP1, ITGA1, NDUFAF4, LTA4H, BCKDK, ATP5PO, PHB2, SLC25A51, MTHFD2L, SUCLG1, PLCH2, CAT, MCCC2, COL5A2, UGP2, HCFC1, NUDT9, H2AC12, ATP2A2, LAMC1, MYO1D, RRBP1, COX6C, NDUFC1, NDUFB1, GLYATL1, PPIA, VPS45, DYNLL1, ACAT1, CTSD, CKAP4, CALM1, RPL23A, SLC7A8, COL6A3, RPS25, SDR39U1, H2BC17, ATP5PF, APCS, PKHD1L1, SPATA20, GSTZ1, PDLIM7, PLA2G4F, BOLA2, RPL7A, RIDA, ATP1B1, POLR1A, RAN, DAO, UACA, ACAD10, C9, SLC25A11, PCCA, IDH1, ETFDH, MRPS27, FLAD1, EML1, COL1A2, MYL6, DPYS, PML, ALDH2, AASS, COL12A1, DLAT, CD59, CCT4, ACY1, PNPT1, ENTPD1, NDUFA9, HSPD1, PARS2, TRAPPC10, PFKL, COL6A1, GSTO1, H4C1, ATPAF2, SSBP1, PRODH2, NDUFV2, ACTN4, CD9, FN3K, TIAL1, MRPL53, HP, DAZAP1, COX7A2L, SERPINH1, AOC3, COL6A2, FBLN1, ATP5MG, ACSF3, MTARC2, MRPL32, BCAT2, PTGR3, ATP5MK, RPS4X, FKBP15, CCDC51, MCUB, FKBP2, SCD, LNPK, LARS2, OPTN, OXSM, LHPP, ATP5PD, DUSP3, YARS2, COQ3, PODXL, IRF9, DBNL, DARS2, EHD4, ANPEP, MPP1, THYN1, YWHAZ, SAP30BP, LETM1, PBLD, DDT, COASY, USP7, H3C1, TRMT1, PKM, CMBL, PCBD2, ECI2, ASAP1, CCT6A, GALM, ILF3, NDUFA10, TLN1, ATAD3A, HSP90B1, ELAC2, MTHFD1, CPOX, CD36, CLPP, ADPRS, UMOD, PCOLCE, DYNC1H1, SPR, NT5DC3, NDUFAB1, COQ10B, PPM1K, GSTK1, DGUOK, MT1H, ATP5F1D, CHCHD3, UBE2V1, UFC1, PRODH, IQGAP1, CRIP2, MANF, PRDX1, CNP, EHHADH, ATP1A1, DOCK9, NAPRT, ACAA1, ECHDC3, CALR, TXNRD1, HSDL2, NUDT6, PLEC, VIM, THY1, RPL27A, LMNA, NAXD, CUL5, GBE1, NME2, EEF1A1, DARS1, DDAH1, QDPR, MRPL11, ALDH1A1, WIPI2, CYB5A, ABCF1, HSPE1, HDHD3, PDE12, RPL4, DOCK7, IDH3B, MCUR1, ARPC3, HSPG2, CA5B, HIP1R, PRORP, TATDN1, MAPRE1, MYBBP1A, PUS1, CRIP1, NQO1, NDUFA6, EOLA1, OLFML1, MRPS26, TOR1AIP1, ACTA2, PLPBP, SFXN1, ECHDC1, XPNPEP1, RPN2, UQCRB, CSRP1, H2AC18, SPRYD4, IAH1, PPP1CB, NDUFB8, RBBP7, CHDH, CLEC16A, CC2D2B, LYPLA1, MT-ATP8, BKGD, LASP1, EEF1G, LRPPRC, CCDC90B, ABCB8, ACAD9, HPX, CTSB, TRAP1, RPS21, LDHD, DDOST, GSTA1, DCXR, SAMD9L, MVP, OXCT1, NDUFB10, BGN, RCC1L, MRPL3, RPS3A, RPL10A, DHODH, NDUFS5, PCK2, SUCLA2, VDAC1, GATD3, NDUFB6, LMNB2, PPP1R8, ABHD16A, AGRN, PLCG1, GIPC2, PAFAH1B1, MRPL14, CP, HBA1, GPX1, ARPC1A, SERPINB6, RPL3, RAD50, SLC25A21, MYH11, ACSM2B, UGGT1, ALAD, LETMD1, PDSS2, HAO2, COL14A1, ENO2, GSR, GLOD5, CHCHD6, LACTB2, GGCT, SCRN3, TBC1D15, USP2, RBP5, MAIP1, HSPA9, MRPS31, PSMB4, ZFPL1, RTCA, IBA57, ATP5IF1, COQ7, GLUD2, DIABLO, DBT, GCDH, C4B, IMMT, SLC25A6, GRPEL1, F13A1, SKIC3, PDHX, NONO, CALB1, AKR1C1, NUDT19, HDHD2, MRPL45, S100A4, SMAD2, ITIH1, EFEMP1, WNK1, CALM3, PRDX2, RPS11, MYL12B, MSN, MGST3, NDUFS3, NID1, FLOT1, ALDH18A1, PGAM5, GDA, MTPAP, UPF1, UMPS, PCDHGC4, EIF4A1, GADD45GIP1, PSMA7, MDH2, CPS1, ZFYVE16, SAMM50, SLC25A20, PGLS, BPNT1, AHCY, ACOT11, DHRSX, PGM2, HNRNPA2B1, DDX59, AGXT2, IDH2, FAHD1, EEF2, H3-3A, ETFA, NNT, ETHE1, RPSA, FREM1, NDUFB3, POLRMT, SLC4A1, ABCC2, HAGH, PIN1, UNG, POLDIP2, HNRNPU, POLG2, HSP90AB1, PDPR, AKR1B1, ACOT9, AKR1A1, DGLUCY, ACSM5, PDIA4, IVD, TCP1, SELENBP1, ASPDH, TMEM126A, ERLIN2, SCP2, VPS35, LONP1, PRRC1, UQCRH, GSS, IDH3G, ZNF655, RPL9, SERPINC1, WARS1, TKFC, FASTKD2, MAOA, HSP90AA1, AGK, NOL11, ATP5ME, OAS3, PARP14, CYC1, TXN, MT-ATP6, SLC25A22, RHOT1, TTR, HACL1, RPS20, SDHB, NPNT, PITRM1, KRT5, C8A, COTL1, ARHGEF10L, ABCB7, COQ8A, NT5C, APOC1, BCKDHB, FLNB, S100A11, SFXN3, LCP1, THNSL1, SPG7, ASPN, CS, GNAI2, AFM, MTHFD1L, ATP5F1A, DUSP15, NDUFS6, TRMU, ACOT8, MOCS1, ILK, TUBB4B, MYO6, ACSL1, CDH13, PALM2AKAP2, SLIRP, MT2A, TASOR, PRKCSH, CYP27A1, PDIA5, UQCRQ, ARPC2, GARS1, MSRB1, PCBP1, OCIAD1, PRDX5, VDAC2, TAGLN, XPNPEP3, ASMTL, PDLIM5, DMAC2L, FDX1, ME3, PSMA1, MCAM, ARG2, WWOX, CANX, PFN1, MFAP4, APMAP, SUGCT, FDXR, C5, NT5DC2, SYTL4, SMARCA5, GSN, NIPSNAP1, GPD1, EPB42, MTHFS, CRYL1, TALDO1, RTN4, MT-ND5, CYP4A11, ADO, DECR1, SLC4A4, COQ9, BCAP31, UGT1A6, TIMM13, ACSF2, CDC6, TPMT, PSMA2, DSTN, UGDH, RPS28, UBA52, NDUFV1, C3, GK, GANAB, CALU, FHIT, BCS1L, GLOD4, MT1G, HBG1, CLTCL1, APRT, ST13, IRF6, DHRS4, CYB5R3, ACADVL, LDHB, COX5B, PSMA4, SARDH, ARHGDIA, F9, NDUFA8, ACP6, PRCP, COX7C, H2AC14, PDLIM2, YWHAG, MCEE, DPP4, MARS2, PALM, IKBIP, PLVAP, GPD2, H2AC25, LRRC47, FHL1, AFG3L2, RPL18A, MRPL37, MRPL30, ANXA5, FECH, GFM2, NIPSNAP2, OGDH, CUBN, MRPL22, COX5A, D2HGDH, PLGRKT, IQGAP2, FMC1, RPS6KA1, AK2, ATP5F1C, CAPZA2, ANXA1, PNKD, ACOT1, CISD3, G6PD, SOD1, TRNT1, RDH11, SLC30A9, MRPS15, SFXN4, TST, SLC25A1, ACO2, SPCS2, ZFAT, GLS, CALM2, GSTM3, PRELP, FSCN1, NIT1, NPM1, UGT1A9, SHMT2, TXNRD2, MIA3, HMGCS2, PSME2, RPIA, SPTA1, CAPZB, FGB, PTGR1, LANCL1, PARK7, MRS2, EPHX2, LMNB1, EZR, COL3A1, OAT, ALDOB, CRYZ, VPS4B, ATP6V1E1, PFKP, CTNND1, UGT2B7, ACAA2, PIK3C3, CLIP1, CCT3, ATP6V1A, PDIA3, HIBCH, ACAD8, CAPN2, LMAN1, MRPS23, LDHA, HSD17B8, HSPA1B, ABCB10, NADK2, DNAJC7, PTPN11, ACACA, AGMAT, MRPL21, RBP4, LAP3, VAPB, MTIF2, GDI2, ALDOA, PPIB, NDUFA13, UQCRC2, ALDH7A1, VPS13A, NDUFA5, ALDH4A1, ACOX1, P4HB, MRM3, CUL1, ATL3, PLIN2, HIBADH, NUDT12, H2AJ, CARS2, ESD, DAP3, ATP5PB, KRT7, APOE, MIEF1, RPL17, DSP, HNRNPD, MMUT, ACADL, OGDHL, VWA8, DOCK4, STOML2, NTPCR, PHB1, ACADS, H3-4, PDK3, RMND1, RETSAT, NMNAT3, RPN1, COXFA4, HADHB, ATOX1, CA2, DBI, LUM, ACSM3, LTF, CAP1, HSD17B10, ITGA3, GSTA2, PPFIBP1, ACTR2, HTRA2, TLR3, UQCRFS1, FBN1, NDRG1, MRPL44, CNDP2, MRPL18, POMT2, ACADSB, THG1L, ECHS1, RPL12, TSLIG3A, NLN, PTRHD1, LOC102724023, SPP2, OVCA2, CRAT, NDUFB9, SORD, SEPTIN9, ACSM2A, STIP1, HSPA1A, GPI, FN1, OCIAD2, SLC25A12, RDH13, AGPAT3, ERP29, FBP2, RTN4IP1, VCAN, NPC1L1, NDUFS4, CRYM, TUBB, DLST, PLS1, SUCLG2, PTPRC, KGD4, BCKDHA, MAOB, ABHD11, GOT2, MFAP5, ANXA6, GPT2, ABAT, CAPG, AIFM1, NIT2, NIPSNAP3A, SMAD3, RPS15A, TRIM33, OPA1, ECHDC2, PTBP1, HLA-A, DDX5, PDHB, MRPL15, CPT1A, ATP6V1D, GLO1, CBR1, POSTN, ATP5F1B, PTRH1, PCCB, PSMB3, HAPLN1, CARHSP1, NDUFB4, GAPDH, PSMB2, FGA, NARS2, IGLL5, ACTG1, LIAS, COX7B, GPX4, AK4, MRPL46, MYO1C, KARS1, BDH2, MACROH2A1, PNP, ARPC1B, SNX14, FIS1, DES, CUL3, VAT1, LMAN2, CLU, DDC, ALDH1B1, RAB10, AKR1C3, LGALS1, KRT1, KRT2, H2AC4, PCYT2, FBP1, NME6, OPA3, MSRA, VWF, NDUFS7, PTGES2, COX4I1, PPA2, GLUD1, FTH1, MRPS9, CTTN, ERCC3, FASTKD5, AK3, SNX5, HSPA8, ATP7A, DYSF, PDZK1, KNG1, HDHD5, MRPS18A, ACOX2, GBF1, RPL8, SERPINA5, LAMB1, MRPS22, ACTR3, FREM2, GM2A, REXO2, RAP1B, GRHPR, ERI3, YWHAB, WARS2, NPC2, MRPS14, FASTKD1, SLC25A10, NDUFS2, KRT75, HMGCL, FDPS, ASS1, HBD, ENO1, IDE, DYRK4, MTRES1, NDUFA12, U2SURP, MYL12A, ITGA5, TSTD1, NUDT16L1, TMEM186, NDUFA7, SQOR, RMDN1, PRDX3, MCCC1, ALB, KRT18, ALDH1L1, IFIH1, TMLHE, CALD1, TFB2M, PCM1, TNC, TEP1, H3C15, PTPMT1, CCT7, AMBP, MRPL58, COXFA4L2, CCT8, NUBPL, GNA11, SOD2, ZNF687, KIF13B, CAND1, IDI1, GLIPR2, ABCB6, CFL1, MRPL28, RPS17, MACROD1, A2M, AHCYL1, COL1A1, RPS12, LYRM4, RELCH, FAM162A, MPC1, NDUFAF6, KRT9, RUFY1, TUBAL3, CAPNS1, GLDC, PDP1, VPS26A, EXOC2, PLS3, NAGS, CFL2, SKP1, SYCP2, BPHL, H2BC5, SIRT5, TF, FGG
